Paper: PMC7594499
Gene lists read by software from the paper's tables and supplementary files (Rummagene). Names were converted to human gene symbols, whatever the organism studied; row order is not kept.

Column: JCB_201909073_TableS1.docx-0-Human_orthologue
Caption: we evaluated the effects of PI phosphatase RNAi on mCherry-Atg8a expression in 2-h-APF midguts (**Table S1**)  presents predicted Drosophila PI phosphatases based on FlyBase annotations, human orthologues, reagents tested, and results  Click here for additional data file
Genes (27): BPNT2, FIG4, IMPA1, IMPA2, INPP1, INPP4A, INPP5A, INPP5B, INPP5E, INPP5F, INPP5K, MINPP1, MTM1, MTMR1, MTMR2, MTMR3, MTMR4, MTMR6, MTMR7, MTMR8, MTMR9, OCRL, PIP4P1, PTEN, PTPMT1, SACM1L, SYNJ1
